Gene lists read by software from the paper's tables and supplementary files (Rummagene). Names were converted to human gene symbols, whatever the organism studied; row order is not kept.

Genes (9): PPIL1, PPIE, PPIF, PPWD1, PPIL6, PPIL4, NKTR, PPIL2, RANBP2
Column: MED-46-475.nxml-Table_1-Protein

Paper: PMC12865271
